Paper: PMC11568434
Source: Rummagene, which extracts columns of genes from supplementary tables. Genes are given as human symbols even where the study used another organism, and not in the table's order.

Column: rccm.202401-0078OCS3.csv--Gene
Genes (184): SLC35F1, F5, RPS10, UQCR11, VCAN, CSF3R, NDUFB1, FXYD6, RPS20, SLC26A3, FKBP5, S100P, METTL22, CSTA, LMNB1, ADAM19, CSMD1, NCF1, FPR1, TMEM71, ZBED11, VSTM1, GPR141, TALDO1, APCDD1, LIN7A, IRS2, HP, ALOX5AP, KCTD12, MTX1, CTSD, CD93, SERPINB10, SLC25A37, CXCR2, ADGRB3, GAPT, NDUFB9, MMP25, CLTCL1, NLRP12, STEAP4, RNASE2, PSTPIP1, ANKRD35, MGST1, TSPO, TMEM91, IL1R2, DGAT2, LRP3, SULT1B1, LAMC1, ALDH1A1, TBC1D10B, RBP7, POLR2L, SPTBN1, CPAMD8, NFE2, MAP2K6, HOMER3, TPST1, S100A12, DYSF, GM2A, MCEMP1, ADAMTS2, CKLF, FUT7, CCR2, NICOL1, BST1, VNN2, FOLR3, SELL, GPR27, TDRD9, NUP214, ZNF101, NOL3, NDUFA11, MT1F, NAIP, S100A8, EMB, RPS17, SMARCD3, IL7R, CMTM2, RETN, HEBP2, CKAP4, CITED4, MSRB1, CD302, PLP2, PROK2, GLIPR2, AMPH, SERPINB1, HLX, QPCT, YPEL3, S100A9, PADI4, ARMH1, ADAMTS5, BLVRB, SLC2A3, EPDR1, SLCO5A1, CYP1B1, CLEC5A, RASGEF1B, LTB4R, EIF4E3, ANPEP, CR1, TMEM38A, SERPINB2, SAP30, IL32, PXN, TC2N, EVI2B, ANAPC15, PLBD1, TSPAN2, FLT3, CES1, ELANE, RGS2, CELA1, ASGR1, GPR160, RBFOX1, BPI, GCHFR, SLCO4C1, TSHZ3, HMGB2, PADI2, NME8, GASK1B, SLC40A1, KBTBD11, FAM174C, GLT1D1, ZBTB16, CDA, LGALS12, ANXA6, MSL3, ATP5MJ, TNFSF14, PTPN22, WLS, CRISPLD2, MEGF9, METTL9, RPL17, RPLP1, RPL39, MNDA, APBB2, CEBPE, CLEC4D, ITGAM, RAB27A, BASP1, GCA, RPL13A, ALDH2, RFLNB, SEPTIN1, MGAM, PGD, DACH1, CAPG, BLOC1S1, H4C3, ATP5F1E

Column: rccm.202401-0078OCS4.csv--Gene
Genes (284): PICK1, AREG, GASK1B, DIPK2A, UPB1, HEXIM1, HAMP, TMIGD3, KCNK7, PSD, MSC, TNIP1, RASD1, IL10, MFGE8, TNFAIP3, NFKB2, NIBAN2, PNPLA1, CSRNP1, S100A8, IL1A, ICAM1, CKAP4, ANKRD33B, SH3TC2, HSPA5, SOD2, KCNA3, PHACTR1, CD163, RGCC, HSPA2, BCL3, IER3, RNASE1, RRAD, SLC35B2, VNN1, DUSP2, FLT1, ALOX5AP, SLC49A4, TRAPPC14, PMAIP1, CFAP410, CDC42EP2, NRIP3, TAFA2, FFAR2, CD82, ITPRIP, ARL4A, SLC1A3, CXCL10, POLR1F, LRG1, AK4, ITPRID2, PRR7, EREG, FKBP2, SYNJ2, BTG3, OLR1, SLAMF1, ICAM5, CH25H, HRH1, SLC1A2, FOSL1, ARMC5, CAVIN3, DCUN1D3, GPER1, PTGS2, THAP2, CYB5D1, GADD45B, PRDM1, CD83, NCR3LG1, AQP9, MLLT11, PTX3, KDM6B, MMP19, TNFSF9, PLAU, ANKRD28, IRGQ, HCAR2, PLAUR, SAMSN1, NR4A3, CES1, EBI3, ADRA2B, MFSD2A, SLC66A2, SERPINB2, PNRC1, ZC3H12A, FCSK, ZFP36, SERPINB9, TNFAIP6, NEU4, BTBD19, DUSP8, NFKBIE, ILRUN, NIBAN1, TRAF1, MTF1, SPMIP1, XBP1, OSR2, MGAM, ADM, G0S2, CD22, GM2A, DENND11, EGR3, MMP25, CSF3, PTP4A1, PDE4B, CCRL2, TNFRSF21, TICAM1, PHLDA2, ARL5B, HAPLN3, EDN1, CCL3L1, HTRA1, PTGER2, SOCS3, NFKBIZ, CCL20, STEAP4, MEAK7, FFAR3, NFKBIA, TNF, SLC25A34, DRAM1, ABCA6, LDLR, IVNS1ABP, S100P, HES1, PLEK, CYB5R2, TASOR, MMP9, COA8, NFKBIB, SGK1, TMT1B, PPP1R15B, MAFF, IL1R2, PLK3, NFKBID, CCL3, COXFA4L3, PLK2, RASGEF1A, FPR2, PRXL2C, RND1, SLC39A8, NINJ1, TMEM88, ETV3, PLEKHG2, TRIB1, PPIF, EHD1, BCL2A1, TLE5, GXYLT2, LYPD3, PDE4DIP, CLEC4D, ADAMTS2, KCNJ2, DDIT3, CXCL1, RNF19B, SDC4, TMEM107, HOXA5, SMIM10, MMP14, ADORA2A, PDE6H, IL6, ZBTB10, OTUD1, RNF144B, NLRP3, CD80, F3, CXCL3, PIM3, ZNRD2, SPRY2, SPAG5, TRIP10, PER1, IL1B, PPP1R15A, CCL4, HCAR3, MICOS10, RGS1, SRGN, DNAJB4, TNFRSF9, SNAI1, ETS2, EGR1, MARCKS, GGT1, MCEMP1, CENPU, RBIS, TOMM40L, TASOR2, RNASE3, BIRC3, ACKR3, GPR84, SOCS1, CLEC4E, GPR35, ALOX15B, BHLHE40, PRORP, CXCL8, S1PR3, SH3PXD2B, DNAJC25-GNG10, LRRC32, RELB, TNFSF14, S100A12, ITGB8, TP53INP2, CCL4L2, CXCL2, C11orf96, TAMALIN, DNAAF1, IL1RN, DENND10, TIFA, EAF1, IRAK2, AZIN1, LAMB3, THBS1, OSM, PFKFB3, TLE1, PLA1A, GPR183, SERPINB10, RALGDS, MAFB, ZNF281, SPRY1, SLC7A5, RIPK2, IL23A, EBLN2, C17orf107, SRGAP1, PHLDA1, MUC1

Column: rccm.202401-0078OCS5.csv--Gene
Genes (439): SUMO2, GABARAP, CD53, BHLHE40, ATP5PB, GNLY, SCP2, BSG, HLA-C, SELENOT, MT-CO2, FMNL1, UQCR11, GZMB, ATP5MK, VAMP2, MT2A, C12orf75, CCDC107, KLRG1, PARP8, PSME2, MYL12A, HLA-A, SYTL3, PRELID1, TMSB4X, FCRL6, BST2, HNRNPDL, VAMP5, LGALS1, SRPK2, CDKN2D, TAP1, THEMIS, NDUFS6, NDUFC2, CCDC12, ATP5MC3, TMEM59, STK10, HLA-DPB1, COX8A, MT-ND2, MT-ND4, UQCRB, SELENOK, AKNA, DOK2, OPTN, CD99, SYNE1, ANXA6, PLEK, PET100, NDUFA3, DBI, ARHGAP25, SRP14, HMGN3, MT-ND1, PSAP, TMEM50A, PDIA3, ARPC5L, TMBIM6, SYTL1, COPE, SEC11A, ATP6V0E1, CAPZB, SYNE2, ARL6IP1, RAC1, CORO1A, NDUFA2, SPCS2, ARHGAP30, CD320, ABHD17A, TSPO, TBCB, UBB, FLNA, CTSC, COX6C, PPP4C, RASGEF1B, EMP3, NDUFB10, BZW1, IDS, APOBEC3G, RPL23A, TAGLN2, EMB, RBX1, BBLN, RPL36AL, DYNLL1, IL32, ATP5F1D, TOMM5, CD3D, TGFB1, HLA-DRB1, B2M, H2AZ2, ATP5MF, RPL27A, CKLF, RAC2, TMA7, POLR2L, TMEM258, SPSB3, CRIP1, ORAI1, ITGB7, MAP1LC3B, SEM1, RBM8A, STUB1, IFITM3, ITGAL, IL10RA, SRGN, TRIR, PSMA6, H3-3A, HERPUD1, CAST, COXFA4, AHNAK, LYAR, GNG5, OST4, HLA-B, EID1, SEPTIN7, NDUFB7, ATP6V1F, SF3B5, TCF25, FBXW5, MT-ND4L, RASAL3, RASSF1, HSP90AA1, PTP4A2, HMGB2, RABAC1, RHOF, ARF6, CD6, IL2RG, PAXX, SH3BGRL3, TMED9, LAMTOR1, MBP, DHRS7, TNFRSF1B, TXNL4A, CD52, RBM3, BLOC1S1, PRSS23, CD63, ARHGDIA, GBP5, YWHAQ, GZMM, DRAP1, RPS27L, GLIPR1, RPS19, PARK7, ARL4C, SNRPG, CCDC88C, PSMA7, PPIA, PPDPF, FKBP11, EZR, ATP5ME, SAP18, FKBP8, SSR4, MYH9, CD2, CD5, ITGB2, LY6E, PSMB9, YWHAB, ACTN4, NKG7, RUNX3, RORA, RAB1B, ACTB, COX7B, CALR, POMP, S100A10, DNAJC8, SH2D2A, CHCHD2, SPON2, MYO1F, TMEM160, FTL, MT-ATP8, PLAC8, MAGOH, HMGB1, FGFBP2, UCP2, TUBA1B, GNG2, SLC75A1, CCDC85B, S100A6, EFHD2, ANXA2, ANXA1, GSTP1, TXN, TPM3, IQGAP1, HCST, STAT4, UQCR10, PFN1, COPS9, COX6B1, HLA-DPA1, ATP6V0B, TRAPPC1, DNAJC1, PGAM1, CAPN2, MT-CO3, H3-3B, SASH3, MT-CO1, XBP1, RNF213, SERF2, RNF167, ANXA5, AP2S1, SNRPB, DNAJB6, HSP90B1, COX5A, SON, ARF1, LITAF, UBE2L3, PLAAT4, CAP1, ARRB2, GZMH, NDUFA6, KLF6, EPS15, CCL5, VAMP8, EDF1, WDR83OS, SELPLG, SF3B2, GUK1, HLA-F, CYBA, FERMT3, IFITM2, MYL6, JTB, UBC, CHST12, MYO1G, GZMA, HOPX, SRI, TLN1, ZBTB38, RPS27, ATP5F1E, S100A4, ZEB2, GNAI2, PPP1CA, DAZAP2, RPS26, SELENOW, DCTN3, PRF1, RWDD1, HIGD2A, CALM1, PSMB3, KLF3, KRTCAP2, ARPC5, FIS1, COX7A2, S1PR5, SRSF9, DDOST, SUN2, GAPDH, TMED2, OAZ1, CYRIB, SEC61B, CDC42EP3, ATP5MJ, SEC61G, UQCRH, LRRFIP1, ANAPC11, MT-CYB, DSTN, MATK, PSMB8, PPP1R18, SSR2, CTSW, NDUFB2, NHERF1, GNB2, BRK1, RNF166, CDK2AP2, CFL1, ELOB, BIN2, NDUFA1, MT-ND6, CFLAR, IRF1, CIB1, KLRB1, TMSB10, PXN, LSP1, TGFBR3, RPL35, MYL12B, CST7, TPI1, PDIA6, MGST3, PSMB6, MT-ND3, RNASEK, OSTF1, MYBL1, CLIC1, UFC1, PTPN4, UBL5, COX6A1, YWHAZ, PPIB, RPL26, RAP1B, ATP5IF1, NDUFA11, CLEC2B, SNRPD2, RPS24, CD3G, SUPT4H1, H1-4, MRPL41, ARPC2, SF3B6, DGKZ, RHOA, ATP2B4, KRT10, DIAPH1, PSME1, HLA-E, P4HB, COX5B, ARPC4, SUB1, ARL6IP5, ITGB1, MSN, ARPC1B, PPP2R5C, ADGRE5, ADGRG1, ARPC3, CX3CR1, TBX21, MT-ATP6, SSBP4, CARD16, APMAP, IFITM1, NEDD8, MTPN, PRR13, TPST2, SAMD3, TUFM, CCL4, ID2, ARF5, SNX3, SPN, ITGA4, CAPNS1, PYHIN1, CD3E, MT-ND5, TUBA4A, CD81, ATP5MG, LCP1, NDUFA13, S100A11, UQCRQ, RPL37A, REEP5, NFATC3, PSMB10, ATP5PF, SDF4, C12orf57

Column: rccm.202401-0078OCS6.csv--Gene
Genes (833): GNLY, PTPN4, CCDC12, BRD2, CDC42, OSTF1, TUBA4A, P4HB, TAP2, AURKAIP1, MORF4L1, SUPT4H1, CD3D, UBE2L3, PSMB3, SF3B5, TRAPPC1, STMP1, CASP4, ATP6AP2, SCAND1, UQCRC2, MSN, DBI, SNRPG, KLRD1, TBCA, PRKCB, CCDC88C, HSP90B1, TAPBP, GPI, TXNL4A, KCNAB2, GNG5, IGF2R, SDHA, TALDO1, GLRX, TUBA1B, LRRFIP1, SRSF7, KLRK1, CD320, PSME1, RPS26, ZMAT2, CCT6A, SRP14, MDH2, PPP2R5C, HIGD2A, CDC25B, MYBL1, CD8B, RAB29, LRPAP1, ARPC4, GLIPR1, OS9, HLA-C, MED10, S1PR4, APOBEC3G, SAP18, SSNA1, CRIP1, CTDSP1, H1-4, ARF6, FGFBP2, SNX17, IRF1, FKBP8, MYL6, RTN4, PPP1CA, AOAH, BIN1, ARIH2, RHOG, CYFIP2, SEC11C, TAGLN2, MYO1G, LGALS1, PGLS, RNF181, VSIR, RABAC1, SRP9, RABGAP1L, SF3A2, SF3B2, PFN1, MYO1F, NKG7, NAPA, GADD45GIP1, PAIP2, UBC, HLA-E, CD6, SPCS2, MRPL43, RAB1B, SLC25A5, TSPO, STK10, ATP5PF, MDH1, WAS, PSMB1, HERPUD1, RHOA, RPL36AL, APH1A, IKZF3, ENY2, PDIA6, TMX4, LPXN, PPM1G, ITGAL, SRSF2, SUMO2, GZMM, PSMB6, GNG2, NUCKS1, SCAMP2, PSMB2, SH2D2A, SEPTIN7, POLR2E, SNRPB, TMED10, PYHIN1, MATK, NDUFB2, DCTN3, FIS1, ARF1, IFITM3, S100A11, MEAF6, MAP1LC3B, SELENOW, BRK1, UQCRC1, HMGN2, MICOS10, RNF125, VAMP8, ITGA4, HNRNPR, CLEC2B, HLA-DRB1, KRAS, RBM3, POLR3GL, SCP2, SRPRA, MAPK1, ATP5MK, CASP1, PTPRCAP, GOLGA7, IMP3, PKN1, ATP6V1F, WDR1, HLA-F, CFL1, ARRB2, DNAJC1, HSP90AA1, CFLAR, EAPP, CCDC107, RWDD1, SELENOT, ARPC1B, GSTP1, MOB1A, NFATC2, YWHAQ, KRTCAP2, COX7A2, GNB2, RPN2, CYC1, ARL5A, BCL7C, OAZ1, CAPZB, ANXA1, SRSF9, ATP2B4, PSMB8, RNF166, BBLN, PLAAT4, ANAPC5, SERPINB1, CDC42EP3, ERH, BIN2, NDUFC2, RAC1, ACTR3, MT-CO1, SYNGR2, TOMM22, TOMM5, ASCL2, FDFT1, NDUFB7, TLE5, WDR83OS, CLEC2D, SAT1, TADA3, PREX1, TPM3, RBBP4, SNRPC, BLOC1S1, TMED2, PLEKHF1, CALM1, YY1, SHKBP1, CSK, PRELID1, ATP5F1C, HNRNPF, PHF11, MRPL10, HNRNPA3, MT-ND5, CCT7, CDK2AP2, CALM2, SON, DIP2A, ZEB2, EZR, SELPLG, PSMD4, PCBP1, COX6C, PPP2R1A, POLD4, SF3B6, CANX, CAP1, ARHGAP25, ZNF428, DHRS7, KLF6, DOK2, SNX6, DDX5, SRI, PTGER2, RSRC2, BTN3A2, DYNLL1, UQCRQ, PSMB9, EMD, SDHC, DEK, MAT2B, FMNL1, DDX46, ZC3H15, SH3BGRL3, SH3BP5, UCP2, LBH, EID1, HMGN3, NDUFS7, BST2, RNF126, CSNK2B, PARK7, NUCB1, LAT, KLF13, MAF1, SEC11A, TBCB, CORO1A, DIAPH1, STRAP, VCL, LMAN2, NDUFAB1, ADRM1, CLTB, AP2M1, ACADVL, SERF2, EIF3I, ARL6IP5, SHISA5, HERPUD2, MAZ, POLR2L, RPL22L1, ZFP36, TMEM59, DBNL, ERGIC3, TXN, PTPN6, PCSK7, IQGAP2, SNRPA, CD5, PRDX5, ACTG1, RAP1GAP2, TUFM, PRDM1, CD47, CHST12, TERF2IP, SEC61B, SRPK2, SNRPF, CD52, FGR, PA2G4, CCND3, C12orf75, NDUFB3, YWHAB, SSB, PXN, PARP1, RNF213, LCP1, NUCLEOLIN, PUF60, HNRNPL, COX6B1, TSC22D4, IQGAP1, SNRPB2, RASGEF1B, ITGB1, RNPEPL1, ECH1, EDF1, RASAL3, ANXA5, KRT10, UQCR11, COX5A, LSM8, RPS6KA1, ATP5ME, ATP5MJ, VAMP2, ARPC3, TUBB, RAB7A, S100A10, PSMD7, BANF1, PRDX1, RBM8A, TRIR, SPSB3, SYTL1, LYAR, LSM4, EPS15, MTPN, SSR4, OTUB1, ACP1, NOP10, KLF3, STUB1, CHCHD2, TAF10, TRMT112, CYBA, EMB, SRGN, TMSB10, SNRPD1, THEMIS, MAGOH, RNF149, PICALM, ID2, RAC2, LDHA, KLRG1, S100A6, GNPTAB, CAPN2, COPE, ORAI1, FTL, DGKZ, CDC37, SYTL3, C9orf78, BZW1, STAT4, HSPA5, AP2S1, LAMTOR1, SUB1, SNU13, COX8A, GZMA, CTSW, ATRAID, TSC22D3, PPIB, MYL12A, RAP1B, MGST3, SLC75A1, CD99, PPP1R12A, PIK3R5, SSR2, ARLN, CAPZA1, DNAJB6, BNIP2, KDELR1, ARHGDIA, PRSS23, BUD31, RAB11B, UFC1, VPS29, HLA-A, RAB5C, ARPC2, SH3BP1, TUBB4B, TLN1, FCRL6, SH3BGRL, TWF2, CIB1, ODC1, ATP5F1B, AHNAK, PDIA3, MED15, UQCR10, EFHD2, CAST, RER1, RPL26, SPCS3, CSTB, HLA-DPA1, TMEM50A, LAMTOR5, CCDC85B, TPI1, GZMB, SLC3A2, ATP5F1E, FAAP20, AKNA, PPP3CC, IFI16, ATP5MF, NDUFB4, SAMD3, RALY, YWHAZ, AUP1, S100A4, SUN2, TMBIM6, CD3G, CAPNS1, HDAC1, BHLHE40, SRSF3, ATP5F1D, SUMO1, RPL23A, VDAC3, CKLF, MRPS6, SSBP3, UQCRFS1, HMGN4, CD2, LIME1, SLC25A3, DECR1, ATP6V0B, RAB27A, TMEM109, SELENOF, SF3B4, STOM, ITGB7, SYNE1, ENSA, HPS1, GPR65, GZMH, COX5B, HNRNPDL, DYNLT1, MT2A, RAD23A, B2M, SDF4, GHITM, ABHD17A, PYURF, PPP1R7, SPN, ITGB2, PNRC2, UBE2I, STING1, RNASEK, ARPC5L, OST4, ENO1, EMC4, CD3E, RGS19, DYNC1H1, DAZAP2, SELENOK, NDUFA1, PTPRC, RHOF, RPN1, NEDD8, CD74, TBX21, PET100, HCST, LAMP1, ZBTB38, PPP2R2B, RUNX3, VPS28, CD53, CEMIP2, YPEL3, SIT1, PSMA2, GUK1, PRF1, PSMA7, ZAP70, APMAP, NDUFA12, BSG, BATF, ARF5, MYDGF, CST7, UBB, TGFBR3, NDUFA3, CD164, NDUFB10, PATL2, TCF25, UQCRH, AGTRAP, NDUFA6, PTPRA, RPS19BP1, TMEM160, ZNF683, GBP5, COX7B, H2AZ2, UQCRB, FBXO7, GAPDH, PPP1R18, DDOST, LSP1, FYRD1, ARAP2, ATP8A1, IL32, CYCS, CMTM3, IL2RG, ADD1, BUB3, CWC15, PDCD6, PRR13, PAXX, PSMD13, TNFRSF14, DRAP1, RAB11A, CTBP1, DSTN, SERPINB9, GADD45B, MAP2K2, CTSC, DDX39A, CLIC1, TMEM258, CDKN2D, NDUFA13, TOMM6, TSPAN14, PPIA, MRPL54, CYRIB, ANXA2, GABARAP, MYH9, PHB1, TAF7, HLA-DPB1, PSAP, ADGRE5, ZBTB7A, ACTR2, GTF2A2, JTB, TMA7, CARD16, TCEA1, ATP6V0E1, PSMA5, ACTN4, OSTC, SSBP4, RTF1, TPST2, EIF4A1, SEC61G, FKBP11, POMP, SQSTM1, APBB1IP, NDUFS6, RAB2A, SNX3, FERMT3, PSME2, CD81, TAP1, FBXW5, GRK2, PSMC5, CD63, PSMA6, H3-3B, H3-3A, CCL5, TECR, PSMD8, SEM1, HNRNPK, TSEN54, POLR2G, CNPY3, REEP5, COPS9, UBE2V1, GPS2, CLTA, ARL4C, ELOB, MMP24OS, TGFB1, C1orf21, RASSF1, ATP6V0C, RNPS1, NHERF1, ADGRG1, TNFRSF1B, ELOC, ARHGAP30, MBP, PRMT2, ARPC5, NDUFB8, ATP5IF1, MRPS34, PTPN22, RNF7, ROMO1, HMOX2, SYNE2, CCT3, IFITM2, IFITM1, IDS, CYBC1, CTDNEP1, ILF2, ACTB, TAOK3, BAX, TMCO1, ATP5PB, PTBP3, PSMB10, ANAPC11, IL10RA, CDC42SE1, SASH3, H2AZ1, PABPN1, NDUFA11, LAMTOR4, COX6A1, PDCD5, ABI3, RBX1, JPT1, THRAP3, ARL6IP1, LAPTM5, CCL4, CLIC3, ARHGDIB, PDLIM2, PARP8, PTP4A2, TMSB4X, HMGB2, SIGIRR, OPTN, EMP3, LSM7, MIEN1, ANXA6, GRAP2, NDUFB1, GLIPR2, ZNHIT1, HLA-B, PLEK, NAA38, RPA2, RAB14, PDAP1, LCK, COPS6, TEX264, S1PR5, SRRM1, PPP4C, CX3CR1, RAB5IF, VASP, RNH1, VCP, PPDPF, IDH2, BCAP31, ICAM3, MLF2, CISD3, PIN1, IFI27L2, NDUFA2, UBE2L6, DDIT4, HLA-DRB5, TMED9, TMEM230, PGAM1, RNF167, FCGR3A, CCNDBP1, SET, SPON2, UBL5, IER2, FLNA, ADH5, ZYX, LITAF, TMEM179B, DGUOK, XBP1, DNAJC8, SPCS1, TTC38, LRP10, TES, SS18L2, CTSD, FLOT2, RBCK1, CD8A, COX14, SYF2, PYCARD, RPS27L, CALR, ATP5MC3, MRPL41, NDUFS8, NDUFV1, TBC1D10C, HMGB1, HCLS1, VAMP5, GNAI2, MYL12B, LY6E, HOPX, NFATC3
